Source: Rummagene, which extracts columns of genes from supplementary tables. Genes are given as human symbols even where the study used another organism, and not in the table's order.

Genes (7): KRT5, KRT9, KRT4, KRT7, KRT10, KRT1, KRT3
Column: 978-3-030-50371-0_Chapter_7.nxml--Kernel_num
Caption: The ten mathematical functions listed in Table **1**  Functions of the ten classes of kernels that are used to train ML models along with the number of training, validation (val) and test samples. SM represents the percentage of the streaming multiprocessors utilized, Mem represents the percentage of memory bandwidth consumed, and Strategy Id describes the technique recommended to apply to a kernel to improve performance. The SM and Mem percentages were reported by NVidia’s NSight Compute toolK1K2K3K4K5K6K7K8K9K10

Paper: PMC7302272
